Gene lists read by software from the paper's tables and supplementary files (Rummagene). Names were converted to human gene symbols, whatever the organism studied; row order is not kept.

Genes (1758): NFX1, TRAF6, NDRG4, CYP2E1, DRAXIN, ACTN3, NPFF, PGLYRP2, KRT15, CHRNA7, KCNS1, CTDP1, RORB, COL11A1, PSMD5, BTBD18, NAGLU, SAMHD1, RERE, GNG4, ACER3, NR1D1, CPLX3, HSPA8, ATF6, ATM, SEMA3A, TIMP1, FGD6, DLL1, MTHFS, OR10H5, UBE4B, RAC3, PRRX1, IL6ST, HDAC5, ST6GALNAC1, FRAT1, H2AC6, MMP24, IDH3A, NDUFV2, CCL1, MPC2, KIF2C, CDCA7, YWHAE, KAT2A, NPHS1, PTPRF, GAPDH, PRKAA2, DYDC1, SPATA13, MED22, DCHS1, H3C4, CARNMT1, RNF40, RPS6KA1, XYLT1, SOBP, PDE6B, TARDBP, SHC1, RAMP3, PSMD4, CCL5, DNAI2, DDAH2, TMEM176B, DCN, CUL4A, IL33, ITPA, CCDC14, LHFPL5, BMPR2, ZNF580, WAS, DDX41, ITIH1, MYRIP, RELN, POLR2D, MCU, CNOT12, ZFHX3, CCDC47, SERPINE2, PPBP, GART, STAT5B, AGFG1, PCDHA10, TFEB, NKX3-1, MRPS24, UGT1A3, PROS1, OGT, SOS1, TMED4, SPACA3, PBX4, DNAJA4, IFI27, AZU1, PRELID1, LSM11, HIC1, FGF5, OTOG, ADAM15, NEUROD2, COG1, MARK2, IRAK3, IGF2, H2AJ, E2F6, WTAP, HSPA1L, RUNX2, IGF1, OR6N1, NUMA1, RGS12, HMGA1, GABRA4, OR8B3, ASPM, SF1, PRKACG, UBE3C, GNG2, SLC17A8, LRRC10, ECM1, ATP12A, COX7A2L, ASH1L, KCNJ12, PHB2, GABBR1, ZMPSTE24, CENPK, IKBKE, ACTB, SH2D1A, MYH10, IL6, LDHD, KISS1R, LONP2, TNFSF15, PRPS2, TRIM25, TAS2R13, VCP, HEY1, GRAP2, ACVR1, CST1, POLR2C, NOTCH2, RANBP1, RIPK3, SLC17A4, XRCC3, RNF31, CALCB, GPI, NUCLEOLIN, TOMM40, ELANE, PSMD14, SKA1, OR5AS1, TSC1, CALCRL, UPB1, RFFL, ATP6V0B, PGLYRP3, IL12B, DPYSL2, GALR3, STOX1, CCL13, NUP58, IL31RA, IRS1, PIP5K1A, MYB, AP2M1, CDC5L, CAD, STING1, OR5H2, RNF41, TMOD1, HMGB1, RPLP1, INHBB, DRD4, KLF15, MAPK14, BCL11A, DNAJA3, RYR2, RAP1B, FNTA, OR52I2, RSAD2, SPRED2, IKBKG, BCCIP, SMAD7, TLR2, NKX2-1, TNKS2, BTBD10, P2RY2, B2M, FCHO1, ADORA2B, MMP9, TIGAR, PAK2, CD5, TOP1, MED4, RPS27L, XRCC2, NUP133, MZB1, FGF23, IL5, CHEK2, SHANK1, NF1, ZKSCAN3, NPR3, FCN1, FZR1, DTNBP1, CHMP1A, SLC24A1, NFIC, SIRT6, DRGX, KCNS2, HEY2, HADH, SLC5A4, DDX3X, GNA14, PRKN, GCA, MAP2K3, GLYCTK, GUCA1C, CDKN2D, TBPL1, FZD3, NUP37, MAP2K1, AGTR1, KIF2A, ANAPC10, MARCKSL1, SSTR2, PCSK9, TRIM27, UBTF, TWIST1, BFAR, NCKAP1L, RUVBL2, ZNF268, SWAP70, CD8A, HRG, GRIN3A, NR2E1, B3GNT5, PLRG1, GHSR, RAC1, DMP1, CYP4X1, SNX5, FSHR, AGRN, PLCG2, PIGX, FSHB, IFNG, SEMA3B, DIAPH1, CYP4A22, DACH1, CDK5, NR1H4, AFG3L2, ATXN2, CHD1, ABAT, CPQ, DVL1, SLC25A37, DNAJC19, CD81, CDC42BPG, STAT2, CERK, TLR4, FBXO4, AKR1D1, OAS3, DKK1, SLC43A1, NDE1, TBX15, CNTN2, PGAP3, ITGB7, POLA1, CD109, PTK2, SMURF1, UBB, CLCN6, MRC1, INHA, KCNN2, C2CD4A, CACNA2D1, NUMB, ACOX1, DMPK, NTRK1, STAMBP, NBEAL2, PYCARD, ACAP2, TEX261, PIP5K1C, HMGA2, ADK, NUPR1, CXCL13, NRG1, SUN3, H4C16, SP100, PTTG1IP, IFNB1, SIRT1, UMODL1, MYOD1, LDLRAD4, GSTA3, CUBN, MAPKAPK2, APOC3, CPS1, PSMB6, DKC1, GSK3A, KDR, HRAS, ADCY4, CCNK, SREBF1, DICER1, PYDC1, MDFI, KCNH1, GNG13, TBC1D9, INHBA, SLC12A4, ST14, HCN2, PSMD11, DCC, LUM, ICAM1, AURKB, STS, CDK5R1, P2RY1, NUBP1, PGAM2, PSMD7, RAP2C, SLC25A32, CSNK1E, MCM10, PSMB9, EPO, SOCS3, P4HA1, ANO4, FANCM, CCSAP, CDH7, GSG1, ADRB2, DET1, G0S2, KRT82, VEGFA, F2RL2, CACNB2, SHMT2, EPM2AIP1, SNAI1, FGB, RPLP0, RPSA, SFRP1, MFGE8, RRM2B, GLRX, EXOSC1, MAP2K7, NDUFAF4, ADARB2, TULP1, ACSF2, PRKAR2A, KCNE3, LTC4S, RDH8, PPM1F, SRI, VPS54, CFDP1, AGT, GNMT, TRPM2, PHAX, NME2, CD9, EYA1, STRADB, BPIFB1, ARL2, PAX7, ZWILCH, GNGT2, RTEL1, FOXO3, NCOA1, CAMP, SLC26A7, CGN, SPTBN5, MTOR, AURKC, CHMP1B, RASGRP1, GLIPR1L1, SLBP, ACTN2, WNT8A, SETDB1, THBD, ERCC6, ACE, PPP1R3B, CALM1, TMEM132D, HYPK, PRKAB2, POLD4, PEA15, ASPNAT, HSD17B1, FLNA, SETX, TPD52L1, GDNF, GRIA4, IKBKB, CLEC4D, TENM1, ADM2, ARF3, PRKCB, CHMP4C, MRPL50, PYDC2, PDCD1LG2, EPHA4, TRAPPC4, NXN, EMB, THRA, CAV2, PTTG2, TGFB1I1, FNBP1, RPL37A, ABRA, CAST, RCHY1, CAPN11, VANGL2, ZP3, WEE1, GPR75, EHMT2, PARK7, ERBB4, SPEF2, ASAP1, MTG1, TCIM, SPOCK3, SLC41A3, NUP93, TMEM165, ERBB2, DDX11, RPN1, ITPKC, CTSC, CALR3, HSP90AA1, LMAN1, MYO9A, PDPK1, BMP4, SOX11, HOXD3, E2F4, YAP1, UBE3B, GLRA3, TBXT, MBTPS1, GFRA2, STAC, ACAP1, ERC1, FZD1, GJA5, PRM3, BAG6, TP53, RPL39, LIF, CYP7A1, NDEL1, TNFSF11, PRKAG3, TIMP2, ESM1, SLC30A1, SFRP4, RGCC, LIG4, NYX, CDKN1B, ACAD8, ADCY8, RGS17, DMRTC1B, ACTG1, PCYT1B, SERP1, CFLAR, CYP2C19, DAP, TBC1D9B, DNAAF1, RPL17, PPARG, GPRC5B, ARPC3, TREM1, IGLL5, PAX6, NSF, SHH, RASA1, UMOD, TGFB1, FRS2, EED, TXN2, S1PR1, NSMCE2, PLEKHG6, STK26, MYC, CCT6A, CDC73, PRIMPOL, ZFAND2A, VRK2, MTMR4, DNAH8, GNG11, PHC2, INPP5E, TRPV6, PGAM5, AKT2, WNK4, TPH2, IRAK1, LZTS2, RAB1A, ATP6V1H, TCF7L2, SNX1, HERPUD1, RNF126, WNT11, IL1R2, ATP6V1G1, BUD31, TMC1, CACNG6, SDC4, SLC25A18, OR52L1, MAGED1, FGFR2, LUZP4, WNT1, CDKN2B, RPL10L, POLR2F, RTN4R, TBK1, THAP12, ID1, VAMP8, CGREF1, TAOK2, BNIP3, PAK1, ACVRL1, CYP27A1, ALPL, COQ2, TRIB3, TRIM38, BSG, CLDN1, PRKCG, INPP5D, RACK1, MAN2A2, ARHGAP28, EDF1, COA6, GSTM2, POLE4, RPS28, CNGB1, MRPL11, MAVS, GSK3B, KLHL42, GSPT2, OPRK1, ADCY1, SNCA, KLC2, SUZ12, TICAM1, HPSE2, FCER1A, SLC34A1, NCAM1, WDR1, TTN, ITGAL, COL17A1, CPNE7, MIS18A, LEMD2, SPTAN1, PALM, SETD3, SUCLG1, CENPV, SLIT2, SLC25A44, LPO, HLA-DRB5, CHMP6, PPP1R15A, CDC25C, TNFAIP6, KCNK1, B4GALT2, RASL10B, COX17, CYBA, NRK, MAPK10, ADAD1, BUB3, PLPPR1, CSK, OPRL1, SMO, HADHB, ARL13B, MYF6, SLC75A1, HNRNPA2B1, ROCK2, TSKU, PRKCI, MAGEL2, WASL, POLR2H, SNX3, WIZ, MCHR2, BCAN, PPIE, TTBK2, NDUFS4, PIK3R1, YWHAB, SVOP, KCNC4, CALB1, PAXBP1, ATP6V1B2, CBL, VPS11, PSMD8, TIMM10, SFTPC, PSMA1, REEP1, RALB, WWTR1, SGPL1, TP63, CSNK2A1, OTUB1, PPP4R4, MAP3K13, RAB11A, TRIM8, FGR, SOX4, CREB3, IL1B, FOXD3, MMP19, CTNNBIP1, NOS2, WNT7A, ATP8B3, PSMD2, SLC30A4, MAN2B1, CLIC1, GOLGA5, CERT1, CCDC62, POLE2, MDN1, ELL3, TRPV4, CCKBR, ACER1, PANK1, SH2B1, PKLR, KRTAP5-11, JAK3, PROX1, CADPS2, FGF14, H2AC11, CDH13, UBC, PTCH2, PDXP, ACBD3, PTPN5, DNAJB1, CH25H, PLS3, VSNL1, DYNC2H1, PLP1, SDF2L1, BNIP1, SLC1A4, IL17A, EIF3J, CYP2J2, QSOX2, GATA2, TXNDC2, MAP2, UTS2R, DUSP10, ARL4D, CDC16, WNT4, OSBP, PARD3, METTL3, SNAP23, ARX, FOXA1, PDE11A, FGF11, POLD3, RFC3, LTF, GRIK2, SGPP2, CTNNB1, CKB, CRHBP, TBC1D10B, IL2, FIGNL1, NDST1, HSPG2, YEATS4, PER2, PSAT1, POLG, SRF, HDAC2, VTN, EPHA8, GGTLC1, SUMO1, GNS, WNK1, WNT2, NBPF3, DLD, MGAT2, TBP, SERPINE1, GPR173, SOX9, MAPKAP1, LYN, TENM4, CX3CL1, ATP8B1, LEF1, NTF3, ITGA4, HPR, KGD4, SLC25A27, NPNT, POLB, PKD2L1, MAPK1, LAMB3, DNPH1, PDCD5, RAB5C, CD74, MT3, L3MBTL3, IL12A, HOXD13, SYT13, PACS1, MRAP2, CNOT1, PTEN, ATP2C1, OGDH, MAP1B, B4GALT5, CLN3, PGAM1, JMJD6, NLRC4, NCAN, KMT2A, AP2A1, LINGO1, ETV5, HCK, MAPT, KCNS3, H4C13, CDK6, HSP90AB1, BMP10, MCFD2, DMRTA2, BEST1, HSD17B11, TAF10, BBOF1, ACOXL, TSEN54, CASP9, YWHAG, CLEC4G, BCL6, G6PD, MPIG6B, CTH, SGSM1, UQCRQ, WFS1, MYO7A, CD24, CCR2, MC4R, TUBB, FECH, MBD5, SPARC, ATAT1, SERPING1, CHSY1, APOE, AKAP7, KDM5B, AEN, SPINK9, OSR1, MRPL17, GFM2, RAB26, PSMB1, PLOD3, BIN3, PRP4K, DLG1, SYT12, PPP4R3B, NDUFB7, KIF5B, RDH12, SRMS, G6PC3, RBPJ, MACROH2A1, KIF25, GRK6, ADCY6, PMS2, TAB1, BDNF, FER, MRPL42, KAT6B, MRPS14, PPP1R3F, ATP5F1B, OR51E2, CYLC1, MEF2D, GNAT1, AGXT2, BCL2, PF4, PCK1, FAT4, NAPA, SQSTM1, EHD3, MYL11, MYO5A, STRAP, CLEC4M, ARHGEF17, ROR2, CCNB2, TULP3, AK3, FOXO1, ITGA5, NFKB2, DUSP15, EN1, ZNRF1, TNFRSF1A, GBA1, WIPF1, ATP2A3, ITGB1, TPI1, TRPC4AP, CXCL12, NT5C2, PPP1R14D, GSTP1, P2RX1, SFN, ACD, FMOD, ADRB1, EPS8, SORBS1, SARDH, CREM, CSNK1D, PON3, PHLPP1, OR10A7, HOXB6, UBA52, MAPK3, G6PC1, CDH1, F5, TTLL13, ATP2B2, NCBP2, CUL7, PTPRQ, NMB, CUX2, AREG, USH2A, PPP4C, AKR1C3, NRP1, PTGS2, GPER1, DYNLL2, ATP2A2, ADAR, PLS1, KRAS, COL6A2, GATA3, MFN2, UQCRHL, TRAF3, BIRC2, OGA, VIL1, HOXB13, SLC6A6, RPS5, AGPAT3, PRDM16, NFYB, CYB5B, EHHADH, COBLL1, CABYR, PAEP, SMC1A, RNASE7, NAGA, PIGU, NLGN4Y, APBA1, TOMM5, NTSR1, FYN, THOC1, ANXA5, MYBBP1A, METTL14, ABRAXAS2, TGM4, ASB15, LGALS9, SPINK1, TAF5, IGSF8, BCAR1, IRF1, VAV1, PLA2G3, HLA-B, OR13F1, RAD1, BMP7, AADAT, AQP5, EZH2, PIK3R2, CYYR1, CRMP1, RET, PRKACA, MAP10, MMAA, FBF1, APOBEC1, SFXN1, DAB2IP, MTM1, C2CD4D, DEFA5, VPS4A, ABCA1, SPRR1B, PMPCB, HMX3, GK, GALR1, DES, NR1I2, MYO1D, FDPS, CYFIP1, NPTN, CDC14A, RPH3A, PIK3R6, STK4, INPPL1, DYRK1A, CXCR1, PEX11A, RELA, TSPAN15, TIMM22, NDUFS1, VPS4B, RXFP2, GRXCR2, ATP1A2, H4C4, PTGIS, DGKI, BGN, SNX20, ALG8, RAB21, H4C3, APOO, PAX8, REP15, PIAS2, NPM2, DNM1L, USP51, GPLD1, MECP2, GADD45GIP1, QPRT, NCKAP1, PPP2CA, GREM1, MDC1, TARS2, PITX2, C2CD5, BAIAP2L1, APTX, CYBB, SFRP2, NR5A2, SPCS3, ACADVL, H4C11, H3C1, TIMP3, RAD50, GNPTG, RAN, ICE1, RPP21, AGA, DDX49, UNC13B, KRT14, PDSS2, PLA2G12A, TPR, ECE1, NOC4L, ARHGEF16, ZFPM1, WNT9A, SEMA3G, MED31, TBC1D10C, PDE4D, TSPAN32, OTUD1, NCF2, GRIN2A, SLC25A45, B4GALT3, GC, LGSN, CAV1, SEMA4B, CCL4, ELOVL7, CCDC39, CHD7, VSIR, BMPR1A, MAP2K2, BMP2K, HINT1, SCN2B, IDE, F12, FBXO22, NPC1, SRSF12, SMAD2, ADA, SLC8A1, HPSE, ABCA3, SCARB1, PLCG1, CASP3, POMT1, WIPF2, GABRB2, KIF7, NKX2-5, DISC1, ANK2, ADRA1A, CD36, SYNGAP1, ZMAT2, DNAJC12, RARB, PML, P2RX7, DCTD, ARNT2, JARID2, ABL1, CAVIN3, CABP7, DGAT2, SOCS1, CLCC1, NPHP3, PRC1, RPS15A, FOXJ1, TERB2, MYH4, NCSTN, BTD, DSE, ALOX12, SPTB, CAMK2D, UBAC2, PIGT, EFNA5, PRODH, SLC26A5, STMN2, LRP5, SBDS, DLG4, FAP, POU4F1, TRIM28, DYNC1LI1, CCNH, PAIP2B, UGT1A1, RPS25, GPAT4, SLC1A7, NRG2, TRIM6, PSME1, FGF20, BCKDHA, LCK, RBFOX1, S100A8, SYCP2, SLC39A10, TNFRSF14, ABR, NR4A2, SARAF, GABRR2, SUN1, ANO7, EXOC3, ATP4A, CEMIP, STK11, MATN1, GDAP2, PSMA6, L1CAM, S100A9, CLCN7, BIN1, E2F2, MYH8, USH1C, RAB7B, EEF2, IL10RB, SYT17, NR4A3, ATF4, HSF1, OCRL, NLGN1, KIRREL3, SKP1, GDF7, CRX, ATP6V0A2, MEOX2, ITGB1BP1, NOCT, ORM2, SPINT1, CAMKK2, PLAGL2, GABRA1, HNRNPM, LDLRAP1, CCL16, ABCG5, RB1, NPL, MUC1, TGFB2, ENY2, DMRTB1, CRYAB, COPS3, TGFB3, ACADL, ATRX, TAB2, TRPM4, SLC35A5, TSPYL1, CAMK2G, CDH3, SYK, STRN3, STIM1, PIGM, SLC25A4, NBN, DPM1, TNFRSF13B, CDC27, ZBTB14, CALCA, CEP89, LRTM2, SMC6, BBS4, PKHD1, INTS11, CRTAM, SMTNL1, GTF2A2, KNDC1, DOCK1, TRIM62, OSM, TAF1L, CLU, JAK2, DEFB130A, IFNW1, CD101, CHPF2, CITED1, TAC1, CER1, CSF1R, TEX11, NAA50, SVIL, PTCH1, RAB15, RNF24, TMEM109, GLRA2, CTSV, DHRS7C, NID2, SERPINA1, WWOX, POU4F2, SLC6A4, H4C9, KIF24, APOF, TTK, RNF17, DYNLL1, PPARGC1A, FZD9, CX3CR1, ITGA9, THRB, PSMD13, CXCR3, VPS28, GUCY2C, SEC22B, DPY30, TYMS, FXN, SHC2, CSTL1, VPS41, ASIC2, KMT2E, AVP, OPTN, APOC1, NOG, EREG, PODXL, ZNF675, SOCS2, EXOSC3, POU1F1, LRRK2, PCDH8, SEC13, MGME1, HAGH, AGGF1, GALNT3, KEAP1, SRGAP2, FBXL12, KAT5, ZNF703, SUGP1, BTG2, ILDR2, MARCKS, SLC25A10, GRID1, ATF2, FEN1, H2AB3, RND2, HLA-G, PUS3, PAX3, LARP1, MRPL47, BLM, SYT5, OPN5, TBX20, MAPK8, SPRY2, CLCN2, BLOC1S3, ACMSD, RAB11FIP2, RTN4RL2, CDKN2A, PPP1R8, GNRHR, ACADM, DNAJC5, E2F5, GLI2, RPS8, AZI2, SLITRK2, MTPAP, TPRA1, CD3E, P2RY4, PSMB3, SLC39A8, ITGA2, PAM, TRIM54, BLOC1S2, SNIP1, BMP8A, SRC, STX17, KCTD13, AKR1C2, HSPA2, MRPL1, AADAC, RPL21, FAM107A, OLFM4, UQCRB, CAT, NANOS1, PDLIM7, B3GNT2, GAP43, NUP205, PAIP2, HLA-DRA, SELENOI, VAMP7, COX5A, LHCGR, BTC, RAF1, NOTCH1, TOMM6, STX2, HOXB8, NECTIN2, CCL19, RPL4, SLC2A11, ADAMTS2, UBE2J1, MST1R, SHC3, TFAP4, PDGFRA, DFFA, TIMM23, C4BPB, CSF3, SKIL, AMBP, KDM3A, RPS3, DHX30, PRKCD, ATP1B1, DSEL, SNAI2, EFEMP1, H4C14, ANXA8, TH, PSEN1, PROK2, H3C3, ADCYAP1, KPNB1, ARG1, POLK, BICD1, VAMP2, NLRP2B, PPP2R3C, NPPC, BCLAF1, CD40LG, AKT1, KCNE5, RFTN2, PPARD, BAX, PSMB5, PKIA, REC8, FXR2, DRC1, KCNA1, SLC9A2, DDX60, KRT79, BAG4, KLF4, ESRRB, EIF5AL1, ATP2B4, FLT4, AGL, H2BC12, RAB6A, FLOT1, TMEM100, SPAG4, COL2A1, CSRP3, BCR, LMX1A, MYH9, FBXO5, C4BPA, C5, OR4S2, AKAP14, CATSPER4, NTRK2, GDAP1, ATP6AP2, GMPR, TAF1, THBS1, PINK1, DUSP14, ADGRA2, AKAP6, CDC42SE1, NAIF1, ATP5MC1, DCUN1D5, IL18, NOS3, PLA2G4A, PIK3CD, FGFR1, KLHL21, FHOD3, PSMB4, COQ6, OPA1, SLC17A7, SNRNP70, SKI, KIF18A, TAF9, CNST, MCM5, SPTBN1, SHARPIN, CENPP, UNC119, EXOSC4, GPR26, ANO1, SSH1, SCNN1B, FBXW7, RPS27A, WNT3A, RSPH1, ID2, NLGN3, SMAD4, TARBP2, DTL, CCK, IRF4, TP53INP1, FGF1, ABCD2, PLK1, FGG, ANXA13, ZC3H11A, CENPA, OMG, ADAM19, HTR3E, PTPN6, STAU1, SLC13A5, NMI, LRG1, SPANXA2, APLNR, H4C6, PEX10, TAF13, FAM156A, AKR1C4, MED17, ACE2, BRINP3, EDN1, FES, TNFRSF4, RPL34, PDE5A, C1GALT1C1, ZBTB32, PFN1, IFNE, SEC61A1, THEMIS, DHFR, RPL30, TMPRSS11A, NKX6-1, CYB5R2, FGF8, HLA-A, PUM2, ANAPC15, NDC1, GABRG2, ITGB6, ACVR1C, COPS5, RGS6, RAB7A, VLDLR, POLA2, AQP1, USP33, RPS6KA3, ADAM8, GPAA1, REG3G, LATS1, PLK3, CAB39, TACR1, CD244, COQ8A, TMED2, GHR, HTR3A, ATG7, DNM3, CHRNB2, DLAT, ENTPD2, PSME2, GATA6, RBBP6, DCUN1D4, RILP, TMEM235, ANAPC16, FOXC1, LIN28B, KCNC2, ADAM17, FMO4, BBS7, ITGB3, SH2D4A, PDK1, CASP8, PRKCQ, PSMD9, IRX5, GFPT1, CDC42
Column: pone.0200003.s006.txt--Unnamed_74

Genes (1735): MAFB, EFNA1, CD14, IRS2, PUS10, RTEL1, GINS2, PPP5C, ARG1, CAPZB, PIK3CG, TRAF6, PRIM1, ZNF304, CACNA1C, RELL2, NUP133, PROK2, SP5, RDH10, BSG, IFIT1, GNB1, CCNA2, SLC6A1, ATM, ZDHHC18, HNRNPM, DPYSL2, CD34, RMI1, PYGO1, PLA2G15, RARRES2, ETS2, BDP1, GGT6, DACT1, KLRC4-KLRK1, MCF2, PAFAH1B1, ECT2L, IFNL3, LUM, BCL9L, WNT5A, SLC22A1, DMGDH, ATP1B1, MMP14, SLITRK5, FOLR3, NME1, IL12A, MED20, BMP2, COL4A4, CRADD, KIF18A, MRPL2, PALB2, EEF1A2, NLRP12, KRTAP27-1, UBA52, CHRM3, VANGL1, NOP58, NGDN, CSNK2A1, MARCO, SLC38A4, ABI1, UBTD2, PITX2, PIGZ, BMP4, KAT6A, GJC1, H3-3A, STRA6, HSPA1A, SMURF2, SSX2IP, GNAS, NR2C1, PIGO, MTMR14, FIG4, DDB1, WDR33, B4GALNT3, MALSU1, TJP2, SECTM1, OSTN, HPS4, EIF4A1, PPP3CC, HID1, GOLPH3L, RET, NF2, ADRB2, FGF1, MSX2, ACOT8, CAMK2D, NEUROD2, SEMA4D, AP1S1, UGCG, G6PC1, NCOA6, EGR2, PCLO, ERI3, PTPRK, PCNA, YWHAE, ALDH7A1, KCNIP4, SPN, NDUFS3, NPFFR2, DACT3, DYNC1H1, TRIM31, NHERF1, CLN3, SPRY3, PIF1, SUFU, HSPA5, WNT3A, STX8, NDUFS7, IL1B, XCL1, IZUMO1, RPL7, ARHGEF2, UCP1, TNFSF12, SOX11, OR4C6, HEXIM1, AAK1, DUSP10, OS9, LAMA2, GAD1, FRAS1, EDN2, MAGED1, DHCR24, NUP62, PYGO2, MTOR, RNASEH2B, FAM161B, ICAM5, HOMER1, H4C12, FGF22, TP53INP2, HMGB1, HOXB8, CNOT6, RFC4, PKP2, VNN1, IMPDH1, AK1, TFEB, HNF1B, CLIP3, PARD6B, BOLL, CD3D, ITM2C, ADIPOR1, SMDT1, RAD54L, SKIC8, CCL8, SMAD9, ST8SIA2, INTU, RAG1, PLAUR, PTGIS, NCOA3, NPR3, TGFBR1, JAK3, AGA, SNX29, PDE8A, RHOG, NDUFB2, CHERP, SEMA3C, KCNN4, RIN1, KDM6B, FGA, AGTR1, POLE, EXOSC6, RPL18, TAF4, FZD7, TNFRSF21, FGF20, INTS13, PNPLA8, FOXP2, CYP27B1, NPSR1, TMC1, ERG28, NEU1, RGMA, SERPINE2, FLG2, CPNE3, ATP1A2, ZCRB1, APH1A, TAOK3, IL5, SRF, OC90, CLDN6, PPARA, ATP6V0A2, SLCO1B1, SLC24A1, MYOG, SCLT1, PLA2G4F, TYR, NUCLEOLIN, IL21R, RPL23A, LRPPRC, GAR1, SENP2, TBC1D20, GNG5, BDKRB1, KCNA1, ACTA1, THRB, CRP, RHBDF1, GSTO1, TACR3, CYP4F2, PRKAG1, PCNT, PDK2, EPYC, PLA2G5, HDAC2, VAV1, HYAL2, ACTN1, ATG12, KRT16, APRT, CD86, CRCP, SEMA3A, PARD3, TCF3, DSCAML1, NDUFC2, S100A9, GALNT11, PTPN6, APOA4, MSGN1, INHBB, KRT10, SMNDC1, NRXN1, UFD1, CDKN2B, SERPINB5, CLK3, BUB3, RDH14, SMAD3, MYH9, FFAR1, RTN4, PSMD13, GNAO1, TLL2, SCRIB, GFPT1, EPAS1, SLC10A4, GLRX, SELENOI, CHST15, REP15, AURKC, RAD9B, GNG3, OXSM, GTF2H5, FOXI1, CARTPT, TENM1, NFIB, ARAP1, CALR, TFB1M, IRF5, PPP2CA, ITGA4, SDC2, MYF5, LRFN5, PRPF6, AGR2, CC2D1B, CCL13, ADAM17, RANBP2, PPP1CA, EHD1, FABP9, NUB1, PFDN2, EIF2B4, C20orf173, PRKAR1A, IL1RAPL1, PCOLCE, GUCA1C, MIS12, B4GALT1, WWTR1, SPTBN1, PHYHD1, FZD1, RBIS, PLET1, CASP8, PDE4A, EEF2K, SFRP1, FRS3, H4C6, MACF1, NEIL2, AOX1, ST3GAL4, DOCK2, UBAP2L, PNP, EPHB3, KLC1, SLC17A6, SLC6A3, PLK2, SLC10A5, ALG5, FOXN1, STARD10, PSMB2, NUP153, INS, SALL1, LSM4, H2AC14, DRD2, MRPS22, PRKCZ, DNAJA2, PEX3, SYT16, OTOF, SERPINF1, CENPQ, STUB1, AP3B1, HESX1, IL17F, FUCA2, CSE1L, MAPK11, IST1, GFRA4, TSC2, MACROH2A2, SEL1L, OAS2, TRPC6, NME3, ATP6V1F, OMD, PDE6A, MAPK12, ISG20, CD226, F9, MYO7A, DSC2, GPD1, SKA3, APOBEC3C, EXOSC1, KNL1, IL13, PCDHGC3, VSIR, KPNA3, TBX2, EPHA8, SOCS5, TIMP2, TRPC4, SULF1, CYP1B1, PINK1, GLI3, UCN2, WNT4, SUPT7L, RAMP1, MYH10, SH3BP5L, SLC26A3, CDK1, SNAPIN, MED13, FSHR, INTS4, HHEX, COX8A, FLCN, SYT2, SUMO1, CCDC80, TRIM72, SHH, ATP6V0E2, HRAS, PRR9, RGS2, CEP164, AKAP6, MAX, IL13RA2, NKX2-1, IKBKB, ERCC4, ADRA2A, RBM3, H4C3, UBC, HLA-A, TXNRD2, RIPK2, UBASH3B, CCR1, PTPDC1, OGN, MARK4, PSMD1, PIK3R4, CLDN18, BCL2L11, KRT2, PELI3, HERPUD1, H2AZ2, DST, SLC46A1, PPARD, BMF, GRPR, TLN1, CLEC4M, TXNDC12, MYOD1, CXCL6, POLE2, PPP1R42, NOTCH1, HOXC11, CDC73, PSMD3, CD38, PDK4, TOPBP1, NDUFV2, IFNW1, PROX1, LMTK2, ARFRP1, EFNB1, OR5M11, NLGN2, TSPYL6, PLK4, MRPL32, SLC9A9, KRTAP10-10, HUWE1, MRPS14, HIF1A, SNCA, MARVELD2, CHRNB4, MAP2K4, ADCY3, ANGPT2, NOX4, NR1H4, C1S, MMP10, GADD45B, NDUFB1, GSTM1, CCS, ARFIP2, CACNG3, XPO1, ITGA3, F7, NAPG, MAST4, HELB, CD37, TERT, RBP2, S1PR4, KLF4, TNFSF4, ZMAT1, LIMS1, ATXN10, FOXC2, CDH4, OCRL, RFC1, TCEA1, TLE6, UBE2B, HLA-DRB5, SLC22A4, FNBP1L, MLLT11, BRCA1, AFMID, HTR1B, DNAI2, NRIP1, TUBB6, EXOC3L2, KCNH1, MAPRE3, IPO9, ATP5PF, DOLPP1, LEF1, WT1, VRK2, NEK1, SMARCA2, NEO1, CHST3, PRKD1, RPS6, SLC6A9, TNKS, LZTFL1, CFHR1, RAB23, ANOS1, HMGA2, NTN3, CRAT, TRIB3, SLC22A24, IBTK, CDC42, PRKN, PTPRJ, PPP4R1, CPLANE2, HLA-F, ACVR2B, SLC30A1, PKN2, ANG, COL7A1, CLTC, ZFYVE9, OGG1, MX2, DDX3Y, NAP1L1, OGDH, PAWR, BECN2, CCNE2, CTLA4, DYRK2, SNX9, GZMA, DDX39B, GSTA4, CCL2, HSD17B2, CD81, ANGPT1, PPP1R2, PIGS, KPNA2, PLEKHA3, NXF3, DOCK4, KIF2B, GNL3, KPNA7, KAT5, SLC15A1, ITGA5, HCN4, BAIAP2L1, LIMA1, PTPRC, MCC, OR13C4, SSTR5, FADD, TPH1, SLC11A1, ELP2, COL27A1, NCBP2, CLDN9, LHX5, GTF2E1, USP12, SLU7, TFCP2L1, DLD, FMR1, AGER, UGT1A4, BABAM2, UBTF, MVB12A, TXN, SPI1, IL4, ANO5, NDST3, GPAM, NCOA1, PLA2G1B, FABP3, HAND1, P2RX1, DRAXIN, BGN, SLC33A1, PLD2, PSMD12, ASB12, ATAD1, CYP51A1, SLC6A18, BGLAP, RNF19B, ATP2B2, CENPF, CYLD, LRRC19, FKBP1B, NACA, NAPA, EIF4H, DAG1, ATP1B3, PSMD5, FGF9, PPP3R1, FKBP1A, PRMT5, FER, SMC1A, ADH7, WFDC6, OAT, IL1RN, RPL26L1, LIF, CFD, MED12L, TGFB1, SLC1A2, STAT5B, TBR1, METTL21C, SDC1, HES1, MCUB, KCNE4, NEBL, BMP8A, SNX1, WDTC1, DVL1, MYLK3, POR, ADA, MACROH2A1, APOBEC3F, PTPA, ROPN1L, IRS1, AURKA, PER2, PGM1, SIK1, KCNJ11, CD46, EFNB3, WFDC3, KCNH8, REN, ECE1, GRID1, ADCYAP1R1, GRB2, POLR2B, KLK8, UROD, NFATC4, HES5, CENPT, MAPK8IP3, SIRT4, GPR4, CASQ1, SGK3, ADORA1, TEKT3, CTDSPL2, RHEB, HELLS, SYP, HLA-DRB1, RAD21, GFUS, NUDT15, FBXW11, FST, HDGFL3, SLC34A1, NPR2, RDH5, COX15, CD40LG, ANKRD50, FZD4, POLD4, POLR1C, PAK3, LAYN, RUNX2, PSMB3, CNR1, ADM, MAN2A1, PML, GNAT2, ARF6, NPNT, DMD, EREG, CENPA, EXOC4, VPS25, CD3E, FN1, CRHR2, KERA, KCNA4, ACHE, ABL2, IFT52, WNK1, SNAP47, OR2T1, DYDC1, ACTR3C, ORM1, SNU13, PSMA7, IRF2, AHSP, DYNC1I2, PCDHGB1, CTBP1, TGFB3, GDF2, SIRT5, ITGA10, ATP1A1, TET3, SETX, GTF2H1, FGF2, MAP3K13, TYMS, PMS1, ARRB1, RAC1, CCR6, ESX1, HSD11B2, TULP3, MRPL15, RNF217, GLI2, RTP3, SLC16A10, TPP1, B4GALT2, MOS, ARF1, RCC1, MAGEA2B, INHBC, CARD11, FGF10, CA3, DGKH, NOS3, GCNT2, PEX11G, EIF4EBP1, RPS2, SPRY2, SEMA6D, ADAM10, TRMT61A, H2AC4, HBA2, IFNA7, EEF2, C6, NPY1R, CEP63, DAP3, AMD1, CELF1, ADD1, IL18RAP, SOCS1, SYT6, PRELID1, SEZ6L, MT1X, MYRIP, CFB, NFASC, CAV1, MUC17, SRCIN1, SEMA4F, ACTN3, NTRK2, CALM2, RPL38, TMEM175, LPO, OSR1, AKAP5, PLS1, MKKS, MRPL42, ACOT13, CCT4, RAB3D, CORO1A, UBB, IL1R1, MOCS1, CREBBP, CPB2, TBL3, CARHSP1, DAB2, OR8K5, SOAT2, UQCC3, EPB41L5, GUCY2F, HSPE1, MAPK3, RIPK1, RAD9A, SLC25A1, DDX5, RAC2, RELA, CLIC6, DGKI, ACADM, BCL2, CPTP, PGAP2, RNF207, AKAP1, EFNB2, FHL2, TIRAP, CRABP2, ADIPOQ, WDPCP, CTNNA1, MCM4, GATA3, ARRB2, MTCH1, BBS7, ATP6V1A, RIN2, GGT1, GLRB, SLC35A1, UQCRC1, VAMP4, BRD3, TBX3, PKD2, EGFR, EIF2B5, URM1, DBF4, MAGEA2, H4C16, BMPR2, S1PR1, CLCF1, GSN, GSK3A, PLXNA4, SOS1, ATP5ME, LELP1, VIP, HHIPL1, GP1BA, EDN1, OVGP1, BAP1, GADD45A, FXYD4, DLG1, GTF2H3, NRF1, UBE2G2, SAA1, RPA2, A2M, BOC, DDX3X, LBP, ACVR1B, RHOA, MAPK8IP2, TIPRL, ALG14, EP300, DAAM1, CLCN3, CALCRL, PTGDR2, PTGS1, MAP2, PARS2, TBC1D25, ST6GALNAC6, MAP4, USP46, SAFB, PAX6, EDN3, CDCA5, MECP2, RCSD1, COL16A1, CACNA1I, ITGB3, MAP10, FGD3, HPCA, ADCY2, HSP90AB1, KAT2A, CD44, GPR55, POLR3C, TREH, BTG2, PLCB2, MTTP, CFAP54, PHIP, ITPK1, SCN4A, EXOC2, MAN1A1, MASTL, MICAL3, TSC1, TCAP, RIPK3, MAST2, LRSAM1, DNASE1L1, PTPRM, SLC14A2, LEP, LTF, PLA2G4B, ATR, HAMP, H2AX, NDUFV1, RPN2, PCDHB4, GSK3B, WNT3, PIP5K1A, LGALS1, CCL20, MCPH1, PTHLH, COX6B2, CHMP4A, WRN, PHEX, GOLGA2, GRIA1, MUL1, NOS1, LDHC, HACD3, VWF, CTTN, ARSD, AK4, HAT1, MTNR1B, PGLYRP2, TPT1, RAPGEF3, CPT1B, TMEM120A, NT5C, SMAD7, NECTIN3, IL6, SERPINB8, DUSP5, CASP9, ADGRL1, AP5S1, LSM2, HDAC6, PTPRO, ESRP2, ESAM, KCNN2, SMURF1, PLA2G3, FCF1, GDI1, INHBA, A1BG, PSMF1, SLC6A8, AWAT1, BUB1B, CXCL12, CAPN2, RNF220, POLQ, NELFE, NEUROG3, RAG2, RPL22, INHA, PIP5K1C, DBH, KCNK2, CALM1, SOD1, HAS2, NR5A2, RPS18, PIK3R2, IL36R, SETMAR, PHF1, SAV1, S100A7, SLC17A3, CUL4A, DNAH14, IL36A, CRTAC1, CACNG5, RFT1, GNAI2, IREB2, SLC27A1, JOSD1, MT3, NRDC, CXCR2, ILK, MMRN2, COX7A2, RYR2, SORL1, RTKN, LRRK2, FGG, HLA-DPB1, REEP4, APOE, PRDM9, NAA15, HRG, TEX14, CTNNA3, PARP10, KCNJ8, PTEN, NUP54, WIPI1, CENPH, SLC2A1, EIF2AK3, AXIN2, C4BPA, PTPRN, ADAR, SPTBN2, PIK3CD, S100A4, DAGLB, ADAM28, CTDSPL, BRDT, KIF20A, SIRT1, KCNS2, GALNT3, SLC2A3, WNT2B, DOCK1, HTRA2, ING5, FRMD4B, GAK, PFKM, ATP6V1B2, ITGA6, AGRN, WASF2, TBL1X, DPY19L1, OGFOD1, MAPK9, SCARF1, ANKRD1, SLC30A5, PSMD8, NUDT1, FANCF, CYP11B1, SEH1L, RAMP2, KRTAP9-4, MAP3K20, MBD2, SOX6, MMP12, CSK, MFF, TNF, CCR10, F2R, HSPD1, PGLS, PAK1, TUBGCP6, TRPV1, SYT11, NPY2R, CDH3, KDM2B, TBX1, CLU, EDA, PLEKHA8, EIF2B3, APOBEC3B, PDP1, RUNDC1, RASSF5, DNMT3A, EPHA4, COL3A1, RSAD2, DLX1, ACOX1, BAIAP3, ANAPC15, CYP4F12, TAF7, SERPINC1, EGR1, PDCD10, RUVBL1, DNAH5, TLX3, RARG, MAP2K2, HMBS, PTPN11, CSF1, CACNB4, MYB, LIFR, SPA17, MAP3K10, NF1, LPAR3, NUP50, JADE1, HYAL1, PDHX, MBD3L5, CNTLN, PRSS1, ZHX2, GDF1, PAPOLA, CCNQ, CACNG4, PSMB10, LYN, CD27, IL2, GK2, FLT1, GRK6, MYO1A, NCDN, PSD4, GAS6, CASQ2, MFSD2A, MAP2K3, CFAP410, TRAP1, GRXCR1, RPS21, TTK, FGD4, ARCN1, SCMH1, IFT22, FGF16, CYBA, BCHE, PRMT3, PSMC3, MTHFS, FAR1, DVL3, TNIP1, HSPA1B, KCNE2, KITLG, SNF8, ST8SIA1, CAT, FAAH, ARHGEF7, GRHL2, SSR3, GRIK1, DMBX1, VCL, PTBP1, H4C8, COL4A2, FZD3, RPS6KA2, FIGN, RASGRF1, SHPK, CNOT4, USH1C, THOP1, NR4A2, HOXD3, NMNAT2, TNFRSF10B, TBC1D1, RBPJ, AMY2B, PGK1, IQGAP3, SOCS4, SLC5A5, ZFP36L2, KCNT2, BSPRY, KRT17, TRPV4, RPLP1, ALMS1, POLR2D, AXL, RPS4Y1, GREM1, ITGB6, NSD1, AKR1C2, SLC38A1, STXBP1, STXBP4, EIF2S2, GABARAPL1, PECAM1, MC5R, HBEGF, MAP3K7CL, CBLC, FOXO1, HSD17B10, SLC26A4, RASGEF1B, ATP2B3, PTCH1, DNMT1, PPM1F, ERO1A, TPCN2, RPLP2, STRN, APOA5, BAAT, EIF2S1, MAPT, CYTH3, B2M, CIMAP2, RPL41, BTG3, CRHR1, TGFBR3, MRPL48, FAT4, SULT1B1, GRIK3, SLC18A2, GABPA, SEMA3B, ARL6, PROK1, WEE2, IFI35, CEMIP, CCNF, TRIM26, SRC, SDC4, FOS, CHCHD4, SNRPD2, PDHB, CD302, SMOX, ALKBH8, CNP, PDE4B, IL27RA, CD58, PSMB5, ALDOA, LAMP3, NDUFS2, UGT1A6, NOTO, NOX5, NFKB1, DNAJB6, CLN8, RAB5C, NOVA1, BTK, PEX13, CENPC, YWHAH, HLA-B, DHX29, SMAD6, COX6B1, PENK, SLC66A1, DCTN1, H2AC21, H2AZ1, PRKG1, HOXA3, ESPN, AGT, EZR, MAPK8, TTLL6, APOA2, LNPEP, PDGFB, MAGOH, DAB2IP, UTS2R, OR7G3, H4C13, E2F4, PSMD10, CAMK1D, RNF8, PRF1, UHMK1, DNM1, NUDT3, AKAP17A, DNAJA1, PTPRH, KNDC1, CSF1R, ESRRB, INPP4B, GLO1, POU5F1, PDYN, B3GNT9, MTHFD2L, VLDLR, NR4A3, PGM2, KIF4A, ANXA1, PKIB, TF, MAD2L1BP, RC3H2, TUBA1C, CBL, MEF2C, RPL11, BID, ISLR, LRRC4B, INPP5B, CACYBP, SRI, FCGR2B, CTSS, GPER1, PKIA, DDIT3, JPH1, RAB10, CLIC1, RPS9, PSMA4, GTF3C5, FMOD, PLCG2, ID4, CYP24A1, GPC3, ERLIN1, DEAF1, EGF, DAB1, RNF213, ZDHHC17, TFDP1, SHTN1, CCL26, DNAJC27, AP3S1, SMARCC2, ALDH1A3, CDK6, TRMT10C, CDC26, SASH3, NDUFB7, PDE2A, PLAT, UBE2V2, CCL5, ARHGAP23, RNASEH2C, IVL, PTPN2, MSL1, ENG, JMJD1C, RCC2, FASN, CD74, IQGAP1, P2RY4, URI1, PDGFRB, SMC2, PSME1, SFN, TNNT3, ELOVL2, ZKSCAN3, FGFR2, CDK9, FBXO39, MFN1, PPP6C, LRRC4, PTK2B, RAB14, IFT74, CR2, PSEN1, GRIN3A, GHRHR, FBLN1, PDZK1, SNCG, TAMM41, RAB3B, CBX3, TRIB2, APEX1, COX18, POLR2A, ST3GAL3, HNRNPK, CCDC40, GATA5, KDM5A, OR4K14, BAG4, IKZF2, RNF112, RORA, HDAC9, MAP1S, ALOX15, COBL, GIT2, SCPEP1, MGARP, PSMB4, HLA-DRA, NGF, CNOT10, CDC16, MAF1, TLR6, PTH2, PGK2, NDUFA6, ALB, AKR1B1, RPS29, RPL36, CXCL16, ATP8B2, ACER3, F13A1, HMOX1, BUD31, RPL8, PDGFRA, KCNK6, LRRC4C, TRPC5, DCP2, MYC, LMBRD1, NOL6, PRKRA, IL10, ATP6V0D1, TGFB2, SLIT2, RAB6B, ZNF207, RAB21, ARHGAP4, YBX3, NR0B1, ZG16B, IGF2R, MYO5A, PNLIPRP2, PSME2, PRELP, CARM1, CREB3L3, AKT1, CD3G, DTNA, PRKCSH, SLC7A5, PMPCA, TRIM27, CACNA1A, FGFR4, MED1, SEMG1, H1-5, PLCB1, PRKACA, KCTD6, PDGFA, PPP2CB, PRKCE, GART, LUC7L, VEGFD, JUN, REL, IKZF1, SFRP5, LDLRAP1, ELOVL3, NDP, NECTIN4, GJB6, F2RL1, NRP1, DND1, GPR17, AGAP2, C1QBP, PLPPR4, SLC11A2, GINS4, KIR3DL1, ATP5IF1, SLC25A17, SLC8A3, FGF8, KRIT1, RAB41, NOD2, LAMC3, CYCS, E2F6, MAPK1, GNGT1, CEP41, GALNTL5, GNPNAT1, CYP19A1, MEF2A, OR2B2, MORC2, CCL3, IL4R, MAFA, DHX34, FBH1, BECN1, ATF7, PTGER3, ARL2BP, NCS1, KLHL17, S100A8, MRPL22, PRDM1, AMELX, SLK, LRRC66, BRCA2, LIN7A, MAP3K3, ENO1, SSTR2, SIX4, OXA1L, SPTLC2, CENPE, ENPP1, MRPS18A, ISL1, MAP3K7, NDUFS6, PDE6C, PIK3CA, MCU, RUSC1, BBS4, CCNB1, PAX2, NT5C3A, VPS26A, SCAMP2, GPAT2, FXYD7, KDM4D
Column: pone.0200003.s006.txt--Unnamed_75

Paper: PMC6049916 (part 24 of 145)
